Paper: PMC6434715
Gene lists read by software from the paper's tables and supplementary files (Rummagene). Names were converted to human gene symbols, whatever the organism studied; row order is not kept.

Column: v1.xml-Table_2-Surfacemarker
Genes (18): NCAM1 KIT PTPRC PROM1 CSPG4 MME CD44 ALCAM VCAM1 ITGB1 CDH5 CD34 PECAM1 NT5E CD14 THY1 ANPEP MCAM
